Paper: PMC13526594
Gene lists read by software from the paper's tables and supplementary files (Rummagene). Names were converted to human gene symbols, whatever the organism studied; row order is not kept.

Column: v1.xml-TABLE_2-ID
Genes (6): C2, C6, C4A, C3, C5, C7
